Paper: PMC10790672
Source: Rummagene, which extracts columns of genes from supplementary tables. Genes are given as human symbols even where the study used another organism, and not in the table's order.

Column: iovs-65-1-27_s001.pdf-0-Unnamed_0
Genes (15): CCL2, CCL3, CD83, CXCL8, HMOX1, IDO1, IER3, NFKBIA, NR4A2, OLR1, OTUD1, PLEK, PTX3, SOD2, TNF
